Paper: PMC6887046
Gene lists read by software from the paper's tables and supplementary files (Rummagene). Names were converted to human gene symbols, whatever the organism studied; row order is not kept.

Column: bmjopen-2019-030895.nxml--F_P
Caption: Baseline characteristics are presented in **table 2**  Characteristics of participants (n=22)F1F2F3F4F5F6F7F8F9F10F11F12P1P2P3P4P5P6P7P8P9P10
Genes (12): ATP5PF F10 F11 F12 F2 F3 F5 F7 F8 F9 SLC10A4 SLC10A7
